Source: Rummagene, which extracts columns of genes from supplementary tables. Genes are given as human symbols even where the study used another organism, and not in the table's order.

Genes (64): ADCY3 ALMS1 AMT ARL17B BAP1 BTN2A2 BTN3A1 BTN3A2 BTN3A3 CCHCR1 CEP57 CHADL DDAH2 EXOC4 FBXO41 FLOT1 GLT8D1 GLYCTK GNL3 GPX1 GRIN2A HLA-A HLA-C HMGN4 IMPDH2 INKA1 IP6K1 KANSL1 L3MBTL2 MGAT3 MON1A MST1 MST1R NAT8 NEK4 NMNAT2 NPIPB7 NPIPB9 NPM3 NSF PBRM1 PGBD1 POC1A PRSS16 PTK7 RAB29 RBM6 RIMS2 RNF123 RPS26 STIMATE SULT1A2 SUOX TUFM USP4 VARS2 ZKSCAN3 ZKSCAN8 ZNF165 ZNF184 ZNF322 ZSCAN23 ZSCAN31 ZSCAN9
Column: 41467_2022_33724_MOESM4_ESM.xlsx-Supplementary_Data_4-Unnamed_1
Caption: 50th percentile gene relative to the top hit (see the “Methods” section; Supplementary Figs. **2**)  Supplementary Data 1-11

Genes (56): ADCY3 ALMS1 AMT BAP1 BTN2A2 BTN3A1 BTN3A2 BTN3A3 CCHCR1 CEP57 CHADL DDAH2 EXOC4 FBXO41 FLOT1 GLT8D1 GLYCTK GNL3 GPX1 GRIN2A HLA-A HLA-C HMGN4 IMPDH2 IP6K1 KANSL1 L3MBTL2 MGAT3 MST1 NAT8 NEK4 NMNAT2 NPIPB7 NPIPB9 NPM3 PBRM1 PGBD1 POC1A PRSS16 PTK7 RAB29 RIMS2 RNF123 RPS26 STIMATE SUOX TUFM VARS2 ZKSCAN3 ZKSCAN8 ZNF165 ZNF184 ZNF322 ZSCAN23 ZSCAN31 ZSCAN9
Column: 41467_2022_33724_MOESM4_ESM.xlsx-Supplementary_Data_5-Unnamed_1
Caption: 50th percentile gene relative to the top hit (see the “Methods” section; Supplementary Figs. **2**)  Supplementary Data 1-11

Genes (44): ADCY6 ALDH2 ARL17B ATOX1 ATXN2 C22orf23 CAMKV CSE1L CUX2 CYSTM1 DGKZ FAM180B FAM228A FKBP11 H2AZ2 INKA1 KANSL1 LMBR1L LRRC25 LRRC37A MON1A MST1R MTSS2 NEGR1 NPIPB7 NSF OLA1 PDE4C PPA2 PREPL PRKAG1 RAB3C RBM6 RHEBL1 RNF123 SLC39A13 SRP19 STAU1 SULT1A1 SULT1A2 TMEM116 TRIOBP USP4 ZMIZ2
Column: 41467_2022_33724_MOESM4_ESM.xlsx-Supplementary_Data_9-Unnamed_1
Caption: 50th percentile gene relative to the top hit (see the “Methods” section; Supplementary Figs. **2**)  Supplementary Data 1-11

Paper: PMC9586980
